Paper: PMC11811678
Source: Rummagene, which extracts columns of genes from supplementary tables. Genes are given as human symbols even where the study used another organism, and not in the table's order.

Column: ASJ-96-e70038.nxml-TABLE_1-Gene
Genes (5): ACTB, ATF4, DDIT3, HSPA5, NQO1
